Source: Rummagene, which extracts columns of genes from supplementary tables. Genes are given as human symbols even where the study used another organism, and not in the table's order.

Genes (83): ACSL5, ADAP2, APLNR, APOL1, BNIP3, C1QA, C1QB, C1QC, C1orf162, C3AR1, CCL14, CCR2, CD14, CD163, CD200R1, CD74, CIITA, CSF3R, CSPG5, CTSS, CYBB, F13A1, FCGR1A, FCGR2A, FCGR2B, FCGR2C, FGL2, FPR1, FPR3, FYB1, GAPT, GGTA1, GIMAP1, GIMAP5, GPR34, HLA-DMA, HLA-DMB, HLA-DOA, HLA-DPA1, HLA-DPB1, HLA-DQB1, HLA-DRA, HLA-DRB1, HLA-DRB5, IL10, IL10RA, IL2RA, IRF8, ITGAM, KCNJ5, LAIR1, LILRA1, LILRA2, LILRB2, LPAR5, LRRC25, LY86, LY96, MPEG1, MRC1, MS4A14, MS4A4A, MS4A6A, MS4A7, MSR1, P2RY10, P2RY6, PDK1, PTAFR, SAMSN1, SASH3, SIGLEC1, SIGLEC7, SLCO2B1, STAB1, TLR4, TLR7, TLR8, TMEM176B, TNFSF8, TREM2, VENTX, VSIG4
Column: Table_2.XLSX-Sheet1-Gene
Caption: 2C. Additionally, 7 down-regulated stromal and immune mRNAs were acquired in osteosarcoma (Figure 2D). **Supplementary Table 2**  Differentially expressed stromal and immune mRNAs in osteosarcoma  Click here for additional data file

Paper: PMC7973027
